Gene lists read by software from the paper's tables and supplementary files (Rummagene). Names were converted to human gene symbols, whatever the organism studied; row order is not kept.

Genes (123): IL1A, C8orf58, MX1, ZKSCAN1, NAPG, HSPA1B, CAPG, IFIT2, IFI44L, HSD17B13, ZFYVE19, TMEM258, MAP3K8, CBL, IFI6, IFIT1, OAS2, SLC22A4, GLMP, SLC25A17, IL1B, FOSL2, LGALS9C, IFITM5, PAQR6, NFKB1, PTGS2, KHK, NFKB2, CIMAP1B, ZNF79, IFI27L2, IFI44, NOP58, NR1H3, IFI30, ZDHHC18, JCHAIN, VXN, MX2, MED24, HOXB3, CORO1B, IFNB1, MMACHC, NLRP3, IRF7, TNXB, ARFGAP2, SMG5, IFI35, TNF, MS4A6A, PTGS1, IL18R1, IGLL1, AP1M2, RELB, HOXB4, HEATR3, JUN, SCAP, IRF2, NCKIPSD, AEBP1, PAX8, IFITM3, OASL, IFIT3, ATP13A1, GBP1, ZDHHC19, CXCL8, OAS1, HLA-DRB1, IL6, ABHD12, IFIT5, DHRS9, NT5C, IFIH1, REL, CNN2, DDR1, COL9A2, IRF8, IFITM2, CBX6, PRRC2A, HOXB2, HLA-DRA, RELA, ZNF318, MTMR10, IFIT1B, GCAT, FOSL1, IFI27L1, PTK2, RAB20, JUND, OAS3, FOSB, IFITM1, IFI27, MICA, PARL, TMEM79, CAMKK2, NECTIN2, MOV10, C1QTNF4, EP300, FOS, SF3B2, SLC2A8, IFI16, RPL12, FAM167A, TRIP12, ADARB1, JUNB, ARL2
Column: 41598_2021_82714_MOESM3_ESM.xlsx-TableS2-Gene_symbol_Ensembl; 41598_2021_82714_MOESM2_ESM.xlsx-Sheet1-Ensembl
Caption: CpGs located nearby (< 1500 bp) the 2sMR-implicated and CTRA indicator genes (see Table **S2**)  Supplementary Table S2

Genes (124): FOSB, SMG5, NT5C, NR1H3, CAPG, OAS3, OAS2, MX1, IFI27L1, SLC2A8, LGALS9C, GLMP, HLA-DRB1, RAB20, NAPG, IFITM5, RPL12, TMEM258, AP1M2, MAP3K8, IL6, C8orf58, CBX6, IFIT2, HOXB4, ADARB1, EP300, PARL, CAMKK2, FOSL1, IFI16, OAS1, MOV10, HOXB3, ZFYVE19, ATP13A1, MICA, MED24, IFI35, SLC25A17, COL9A2, JCHAIN, NECTIN2, MS4A6A, NCKIPSD, GBP1, IL1A, TNXB, MTMR10, IFITM1, CNN2, SLC22A4, TNF, IFIH1, JUND, IFIT3, IRF7, HEATR3, DHRS9, PTGS1, FOS, HOXB2, IFNB1, MX2, PAX8, IFI44, NFKB2, PTK2, JUN, IL1B, ZDHHC18, PTGS2, VXN, ARFGAP2, KHK, IFI6, IFITM3, TMEM79, CIMAP1B, ABHD12, C1QTNF4, TRIP12, SF3B2, NOP58, IFI27L2, GCAT, SCAP, HSD17B13, HLA-DRA, IFI30, IFI27, RELA, CXCL8, PRRC2A, HSPA1B, IRF2, IFITM2, MMACHC, IGLL1, OASL, IFI44L, IFIT1B, IFIT1, FOSL2, JUNB, ZNF318, IRF8, IFIT5, DDR1, ZDHHC19, IL18R1, PAQR6, FAM167A, RELB, NFKB1, ZNF79, H4C5, REL, AEBP1, CBL, CORO1B, ARL2, NLRP3, ZKSCAN1
Column: 41598_2021_82714_MOESM2_ESM.xlsx-Sheet1-HGNC_Symbol
Caption: penalized weighted median regression (see “Materials and methods” section for further details and Table **S1**)  Supplementary Table S1

Paper: PMC7862626
